Paper: PMC7812929
Source: Rummagene, which extracts columns of genes from supplementary tables. Genes are given as human symbols even where the study used another organism, and not in the table's order.

Column: peerj-09-10671-s003.xlsx-Table_S2-Additional_file_3_List_of_differentially_expressed_mRNAs
Caption: showed a total of 1475 mRNAs were differentially expressed in FGF2-treated fibroblasts (Fig. 1B, **File S3**)  List of DEGs  Click here for additional data file
Genes (1451): PDZD2 CPA4 GFAP FOLR1 B3GNT7 CLMN POLA2 SLC39A8 CCDC170 CRISPLD1 CRYBA1 GOLGA8Q ANKRD6 PPP1R13L CILP2 BAALC OXTR FOXM1 LRRTM2 SLC10A6 AFF2 SIX2 SBSPON IL31RA MAP7 ELN XDH DACT1 A2M TMEM52B SLC38A1 WNT11 PAWR MYH15 GASK1B ZFPM2 ANOS1 CEACAM1 RAB27B SCN3B AIRE MACROD2 MKX KLF5 INHBB ACOT12 CLEC1A NET1 GSTO1 ALPL DIRAS2 ATF4 TGFBI ABTB3 WNT2 MYOZ1 E2F8 RAD54L GPC6 MCAM PSMC3IP RGS17 PLK2 PAMR1 KLHDC7B PDZD4 ARHGAP9 RFX8 EGR3 VSIR TMEM176A SAMD12 EFCC1 TRIP13 TGFB2 PRAM1 VIT DLGAP1 FAT3 LETM2 TXNDC2 GAL3ST2 FZD5 VTN NFE2 PNPLA7 BACH2 SPRY4 MPP4 UBL4B S100A2 HIF3A CUBN ARHGAP6 FCMR MAGED4 ETV1 CIT PSG6 NRGN CYP3A7 BOC PLEKHG4 METTL24 MMP16 IRAK2 NAIP STXBP6 ARHGEF39 COL17A1 PSG3 CXCL12 ITIH5 FJX1 MAP6 FMNL2 C6orf141 DACH1 ABCC9 KCNA3 SRD5A2 FAM78A NRCAM ADGRG6 GCNT4 GRHL1 DNAAF19 FERMT1 SLC43A3 DKK1 PECAM1 STEAP3 CCNA2 MLKL LAMB3 SORCS2 ALPP NRG2 KLF7 WDFY2 LRRC32 KBTBD11 COL11A1 RAMP1 ABCA13 CRYBG1 EGR2 ERBB3 ACYP1 CSDC2 PYCR1 ADAMTSL5 RDH5 STC2 GRAMD2B TENM4 GAS7 ANK3 CXCL14 ARRDC4 PCDHA12 S100A13 AIFM3 PCSK6 PITPNC1 TNNT2 ZNF185 TMCC3 PCK2 HSD17B6 MATN2 NTN4 POLE2 CNIH2 PFKFB3 COL1A1 MAP2 NEK2 LMOD1 TFAP2C CFAP20DC RAPH1 ISLR DUSP1 RASSF2 CDA SMTN BMP1 BMP6 THRB CREB3L1 CCDC180 CASP1 MYL3 GRIK2 TRAM2 EML5 PBK EPHB6 ITGB4 ADGRD1 SULF2 DUSP7 SHC4 PROSER2 ADAM33 ZNF792 RUNDC3B ST8SIA5 IL17RB S1PR3 TRIB3 FCRL2 XPOT FEN1 SMAD9 ESCO2 TMT1B HBEGF SNCAIP KCNMA1 GPRIN1 GRID1 TBC1D8 TOP2A COL1A2 FAP HROB LRRC15 SLC1A4 CCND1 MTSS1 CXCL6 GPR26 PLPP4 TFB1M C1QBP MT2A GBP1 FGF13 TNFRSF19 MYO1G MEGF6 CENPK TTC29 MYO16 CDCA5 TSPAN13 MAB21L1 PNMA2 NR4A3 NTF3 PREX1 RRAS2 FAM20C RELT WNT2B ITGA6 LIN7A KRT7 TGFB3 PHLDA1 LAMA2 IL3RA FGF5 FAM110B JPH2 RASGRP2 LOC102723996 ANKFN1 TENT5B ZWINT JCHAIN VSTM2L CCDC80 NAALAD2 GDF5 SCN9A KIF14 CFAP157 FMO1 DLK2 SFRP4 COL8A2 NAGS PLK1 IRS1 DDIT3 HAS2 MGP PADI1 GLUL PLEKHH2 MYO7B SLC37A2 LRATD2 ASF1B ERFL SKA1 PLAC8 GPR78 BCAT1 F3 COL3A1 COL13A1 CDKN3 PTPRO MMP23B SLC3A2 NOTUM NUDT1 IFITM10 PRSS12 HIVEP3 HSD11B1 LYPD5 POLQ ATP8B4 SCFD2 HAPLN3 MAP2K6 RPS6KA2 RARRES2 BAMBI SRGAP3 PTGIR LDLRAD2 SQOR KIF18B BBOF1 ABCA6 CTSS CCDC102B WFDC1 COL5A1 FNDC11 ANGPTL4 LY6K GPR84 SNTG2 PITPNM3 ABHD2 WSCD1 DMKN ESPL1 STEAP1B EGR1 RNF180 SMPD3 MGAT5 PREX2 OFD1 RARRES1 ZBED3 FAM107A ISG20 ANGPTL1 MMRN2 RIMBP3B GAP43 ENOX1 AMIGO2 ADRA1D RIPK4 FAM20A PC NHSL2 PTHLH COL16A1 COL26A1 HS3ST3A1 IL37 FMN1 KL CXCL1 RACGAP1 CRABP1 FSTL3 CHDH TTC36 NDP TENM3 SLC16A14 LRRC2 S100A3 OLFM4 LONRF2 CD22 CMKLR1 BST1 WDR62 SEMA4A CES1 WARS1 PLEKHN1 GPR4 FERMT3 ABHD17C LIMCH1 OVCH2 FAM111B POPDC2 FILIP1L ITGA10 GPRC5A GABBR2 DEPDC1 NRXN3 CSRP2 ACVRL1 EHBP1 IGFBP5 ENPEP CPZ PDE1C PRELP CORO2B RUNX1 PRR16 GLRX SDK1 MYB TMEM154 SAMD5 RGCC SH3BGRL3 SCN1A ZNF704 ARHGAP44 MTHFD1L FOXC1 WEE1 PEAR1 OCLN UNC13A NT5E SOX9 G0S2 FAM171A2 EPSTI1 LYPD1 BDH1 CYP2W1 COL15A1 RYR3 ITIH4 STMN3 CYP26B1 FOXQ1 GPR68 PIM1 PLP1 AIM2 SLC7A11 COL4A1 FCRLA ITGB8 PRSS3 ABLIM3 FCRLB KCTD15 ROBO4 ADAM12 TMSB4Y PTK2B MLPH PSG5 GLDC GALE TUB NUSAP1 PTGS1 LMCD1 ARHGAP24 TSPAN15 CCDC81 THBD C1orf198 FZD4 BLTP3A TMC6 NTM DCSTAMP REN CFI KRTAP1-5 RHOBTB1 EVI2B ASIC3 KIAA1217 LYL1 ATF3 HMCN2 SLC2A9 SMAGP SAMD11 ALDH3B1 CLIC3 LFNG GAL CARMIL2 DRAXIN RIMBP3 DUSP4 CDCA8 MTFR2 TRIM55 RGS4 TNFAIP8 HR CBFA2T3 ARG2 ALDH3A1 PKM CHRM2 ZC3H12C GDF6 SPC24 AJUBA CTSF ODAD2 CAMK4 ZDHHC14 RNASET2 FOXE1 KCNG1 PTGIS COLEC10 HCRTR1 PRKN GPD2 FBXW10 ROR2 CNN1 CFH SH3TC2 GAS1 JAKMIP3 TRIB2 OLFML2B TMIE PGM5 RNF227 AURKB ASS1 NTN3 ZBTB16 BANK1 SYNPO HNMT MYO15B MINDY4 RASGRF2 CLSPN ENTPD7 C2CD2 GABRE CYP1B1 CHST11 STRIP2 ASNS SLC7A4 RNF41 TRIM36 RNF157 CEP170 KLHL13 MEST GRM4 RAP1GAP DNER FRMD4B SERTAD4 CIMAP1B PSORS1C1 MMP24 ICOSLG BRCA1 SYT1 NLGN3 TAGLN PKNOX2 CEP55 LAMB4 RNF152 ERVMER34-1 TMEM117 EPDR1 MELTF SERPINH1 STAC MCTP1 FOXO1 CDC25C AKAP12 TUFT1 SELENOP B4GALT4 PTPRE RNF207 LAT RASSF8 EME1 BUB1B MCM10 APOBEC3B SERPING1 MFAP5 ACTA2 SYT7 KRT34 VAV3 KAZN C5AR1 FHOD1 HLA-DMA PLCD4 PLCE1 B3GALT2 TMEM200A PTTG1 TACSTD2 CACNA1H GATA6 DAPK2 TOMM34 CLCNKB AHNAK2 PDE3A RAPGEF2 DLGAP5 S100A16 EREG EHD3 RASGEF1A SLC6A9 NUAK1 MN1 MYEOV ADAMTS14 ACP3 BRINP1 ST6GALNAC2 PLPPR4 RGS3 JAG2 ENPP4 AMPD3 KIAA1549L GALNT6 MARCHF10 SULF1 PCCA ADAM8 PSG9 TBC1D2 SLC1A7 TOX IFI44L HPCAL1 CACNA1D ZSWIM5 NREP ETHE1 MEDAG CDC45 USP2 INCA1 LTC4S CPNE2 ITGBL1 SDC2 ADIRF SLITRK5 RGS5 NIPAL4 KIZ VEGFD GUCY1A2 SLC45A3 ST3GAL5 L1TD1 GINS2 SYNDIG1 MMP10 ADGRL2 KIFC1 KREMEN1 TMTC2 KCNK15 LTBP1 HIVEP1 KIAA0040 TMEM100 LRIG3 SAA1 HAUS7 SNURF MILR1 DIO2 RAC2 VAT1L FRAS1 NES WNT7B RGS11 RHOBTB3 GFRA1 CACNA1G DUSP2 GPLD1 CHRNA1 MTUS2 SDCCAG8 ORC1 TMSB15A PSG2 ARHGAP28 ZNF853 IQCN LOC122455342 GTSE1 ANKRD33B CEBPG PRUNE2 PCLAF HEYL YJEFN3 CD82 KIF26B GK FSCN2 NRIP3 NDC80 DBNDD1 CLSTN2 GREM2 KRT4 E2F7 CITED4 AMOTL2 MYOM1 PRKCH FZD1 IGSF10 PTPRN2 HOXA7 PXDC1 KLF14 NCAPH RAP1GAP2 TSPOAP1 VGLL3 CRACR2A DLL1 CYP27B1 DRP2 MMP1 PRKG2 CACNG7 CCBE1 DDIT4L ADAMTS2 PLAU TOX2 SOCS2 RHBDF2 CSF3 C1QTNF5 RAPGEF4 ZNF467 GABRA5 CDCP1 MXRA5 TCAF2 MSX1 SLIT3 SH2B3 NAALADL2 RSPO4 KIAA1958 LPXN CFAP70 SLC16A6 PLAT TNXB VWA5A TENM2 ANKRD33 ARHGEF4 TSPAN2 INSYN2A CADPS LRRC25 PGRMC2 CCDC188 GAA STX1A IRAG1 TNFRSF21 CNIH3 GDF7 VIM CAMK2B PRICKLE1 CCL11 INSC COL12A1 C2 KLF2 DAAM2 IL34 CTH MARS1 ADM2 ADAM28 SLC22A4 TRPC6 NEDD9 PTH1R LIPG NKAIN1 CPNE3 AARD MID1 FN1 CDON ASPN KCNT2 SPTB TC2N PLA2G3 ADRB2 SPINT2 DTL GALNT16 FOSB SPRED3 POC1A ANKRD35 ECM2 FZD7 HMMR CLCA2 DGAT2 IL1RN NCKAP5 ALDH1A1 ADRA1B CORO6 BST2 SMAD6 KCNJ15 COL10A1 ADCY7 SEMA3D HID1 PIK3R6 PIMREG CCN2 PTPN22 ZNF469 MEGF10 CKAP2L C10orf105 RORA SLC38A11 FBP1 KCNB1 TM4SF1 PTPRQ OLR1 CITED2 FAT4 MFAP4 TINAGL1 PSG7 GLRB IL13RA2 NAP1L3 C1S PLSCR4 ABCA4 MPZ ADM EXO1 CENPF RNF150 IGFN1 PKIA EFNA3 SAXO4 PLEKHA6 CLUL1 GPR132 ACKR3 GRAMD1C ITIH3 ANGPT2 ART5 ARHGDIB RGMA SLC20A1 MYO7A WDR86 GLIS2 ANPEP IL33 IL6R BUB1 APBA2 CTSH NUPR1 EFHD1 GINS4 MEX3A TMEM178A IL4R ACTG2 UGCG PMP22 KRT33B NETO2 ZNF711 TUBB3 PRAG1 CELF6 CDC20 SPHKAP TAFA5 ETV4 CSGALNACT1 TGM1 TPCN1 WNK4 NEGR1 CAMKMT CFD LOC102724560 TMEM130 DUSP8 CA12 TPX2 LIMD1 C6orf132 VEPH1 ANGPT1 SUSD4 ELOVL6 DRC10 INSYN1 CALB2 DHRS3 MKI67 TREX2 INHBE CXXC5 SAPCD2 BDNF PSAT1 FMO4 FGF14 GLDN NPAS1 PRRX1 ACTC1 ABI3BP MYOCD KCNQ5 SACS ADAMTS5 TRIM67 IL16 DCN ADRA2A HEPHL1 RAB7B STC1 MTHFD2 RNF24 CENPH SYBU ATP2A3 CX3CR1 ITGA2 KCTD16 TTC9 EVI2A H1-0 NRROS PTGDS IGFBP3 CDKN1C RAB37 CD59 NCALD CIMAP3 HMGA1 LMNTD1 PXDNL CADM4 PITPNM2 SLCO4A1 PKP4 ARHGAP8 RIN1 FHDC1 SLC6A15 KDM7A CDCA3 MYBPH ESM1 OXCT2 DOK6 SORBS2 OGN AK5 HSF4 ZMYND15 MSLN IFI6 HMCN1 VCAM1 CCNB2 SLCO2A1 FMOD SPMAP2 WDR54 SSC4D TNFSF18 SH3BP5 SAMD3 TRIM29 DHRS13 HTR2B GUCY1A1 HPDL PARD3B KCNJ6 KIF20A THEMIS2 TMEM51 DLEC1 VASN IFIT2 VLDLR ISM1 PLA2G4C DGKG PODNL1 MAPKBP1 MCHR1 EBF4 SPATA13 UNC79 TMEM158 ADORA2A ABCC6 SEMA5A SCUBE3 IL20RB TDO2 DNAH12 INA COL4A3 PRXL2A TMEM91 CHEK1 CLEC3B CARMIL1 MARCKS CXCL16 OSCAR NEFM CST1 HIP1 GPR3 MMP27 TNFRSF13C ADGRB2 PCSK9 SCARA5 CDH2 DAB1 OVCH1 PRR11 PLCXD3 CACNG4 PODXL FHL1 ID2 CXCL5 ASPHD2 TLCD2 RIMS3 BPI MLLT11 POP1 FMNL3 MAD2L1 IRS2 RRM2 SFRP1 JDP2 NPR3 SLC14A1 PDGFD PLPPR3 FIBIN RASGRP3 CLDN4 PPP2R2B NGF PMAIP1 ANO3 C1R FBXL22 SYTL5 MMP3 GXYLT2 EXPH5 CCL26 SLC7A5 KCNK3 ASB9 DKK2 TMEM132E DAZL CAVIN2 PLXNC1 KCNH1 OTX1 FERMT2 ADGRA3 GRIA4 CBS PI15 TROAP CCDC85A PAQR8 POC1B-GALNT4 BAIAP3 SLC4A8 SPATA9 SPAG5 EPHX4 ZFP36 ANKRD24 LPAR3 TSPAN14 KIAA1755 SPARC EPPK1 FOS PSG1 SHCBP1 SERPINB7 CDH6 SAXO2 NXNL2 LCE2A NBPF3 CFAP45 TMEM156 ADGRA2 TNFRSF6B MEF2C SLC7A8 SELPLG UHRF1 SYPL2 BMAL2 AMH PNP FRMD3 PDGFA SEMA7A TACR1 NXPH3 ITPRIPL1 CCDC148 SOX6 SYDE2 TRAF3IP2 PDE1A KCNMB4 KIF22 RITA1 ALDH1L2 NATD1 TAGLN3 CCN1 FBLN5 GRIP2 LYPD6 NOG PLEK2 SOX15 PLCL1 TMEM92 FNDC1 RHBDL3 TCF7 BCAM PCDH10 TMEM37 OSR2 CCN5 PHLDA2 KCNJ2 GPRC5B FBLN2 HSPG2 WNT5A CLDN6 LYPD6B DLC1 NETO1 TRPA1 PODN NXPH4 PSG4 RIPOR3 EFL1 TAFA3 TXNDC16 KEL TPM1 MYL9 MTCL3 TSPAN1 SLC40A1 C3AR1 WNT9A EMX2 KIF21B RAB17 PCDH12 GRIA1 TMEM176B RASGRP1 LUM IL1B RAB27A SMPDL3A STAR TMEM71 C2CD4C XPNPEP2 RASSF7 GABARAPL1 ARHGAP26 DBP EDN1 MYO5A FZD8 IL1R1 SYNPO2 AREG SEMA3C HPSE CPN2 BIRC5 MITF TRPV2 NLGN1 GRP BICC1 PCDH7 PRR5-ARHGAP8 CHST2 LOX PHGDH RNASEH2A FIGN UBALD2 ADGRB1 CRISPLD2 HGF KCTD12 HLA-F SERPIND1 B3GALT5 XKRX FIBCD1 THBS1 MTCL1 ECI1 HES4 CD200 NUF2 KCND3 PROCR FER1L6 SCNN1A PALM NCAPG LBH LGI4 ATP6V0A4 ADAMTS10 MYOC FBN2 LRRC8C ADAMTS1 PRC1 GCKR PRSS35 C1QTNF3 COLGALT2 CCNB1 GHR KCNB2 CMPK2 KIF2C RALGPS2 NFIX TPD52 SGSM1 CXCL8 MUC1 TICRR IGF2BP3 FGFR3 ATXN7L2 AKR1B1 MGAT3 DAPK1 GAB2 COL4A2 RADX HMGA2 IGF2 PDE7B OMD TRMT9B NCEH1 DCLK2 COXFA4L2 SLAMF8 PLK5 FRY SEMA3E ITPKA LRP8 FSTL1 TMTC1 ROR1 DLL4 SVEP1 PDE8B CD34 THBS2 IL18R1 FBN1 ALPK2 UBE2C APOL1 LMO2 KCNJ8 ERCC6L TPD52L1 CDH4 ALCAM ARHGAP22 CENPA SGCD PDK3 F2RL1 NALCN CD68 EIF4EBP3 MROH8 STRC PDE5A TGM3 ABCA8 ELK3 TMEM47 USP43 CFAP44 TJP2 PHKA1 TNC LIMS2 CASP10 JUND C17orf107 IQGAP3 HJURP IL24 FANCD2 VDR PGF ANLN PTGER3 NTSR1 SKA3 SLC2A12 WNT16 CENPX DAAM1 CST4 SLC24A3 LCNL1 MOV10L1 ADGRE2 GPM6B INTU GADD45B CAMK1G ANXA3 KRT15 COXFA4L3 RDH10 CORIN CADM1 SYNM MARK1 PAQR5 SLC4A4 COBLL1 PLAUR GDPD5 KIF15 TMEM35A NFIA SEMA3B TMEM26 SLC8A1 DOCK4 PRR15 LASP1NB KLF4 LAPTM5 EFEMP1 TMEM171 MAMLD1 GJA5 C1QTNF7 NTNG1 CREG1 POU2F2 INHBA MAP3K5 KIF4A KCNMB2 POSTN WWTR1 TM6SF2 DEPDC1B

Column: peerj-09-10671-s003.xlsx-Table_S2-Unnamed_1
Caption: showed a total of 1475 mRNAs were differentially expressed in FGF2-treated fibroblasts (Fig. 1B, **File S3**)  List of DEGs  Click here for additional data file
Genes (1449): NTN4 RNF180 FERMT3 IL4R AIM2 LYPD1 BIRC5 GAP43 KCNJ8 DLL1 PSG2 SH3TC2 INHBE C6orf141 AARD FAM171A2 RNASET2 GINS2 HMMR PDGFD CHST11 SPINT2 NRCAM RPS6KA2 DEPDC1 CTSF TENM4 ABHD2 SHC4 SERPINB7 PIM1 FOSB SLC1A7 ANGPTL1 VIM TMSB4Y ARRDC4 BDH1 DIRAS2 ALDH3A1 BAMBI TSPAN1 FGF14 ORC1 TMEM52B MYOC DTL DIO2 RGCC XKRX TRIP13 ITIH4 ST6GALNAC2 MFAP4 TRIB3 PSG1 HMGA2 LOX C3AR1 LETM2 CHRM2 ABCC6 BST1 CDC45 NETO2 COXFA4L2 POC1A ABCA13 FOLR1 PLCE1 SPMAP2 TJP2 SMTN IL1R1 SERTAD4 FERMT1 MTFR2 RNF41 PRICKLE1 POLE2 CTSS RNF157 MUC1 CSF3 ASF1B CADPS CENPX IGFN1 RHOBTB1 TICRR LMCD1 COLEC10 GXYLT2 TMTC2 ANGPT1 ASB9 LPAR3 HIVEP1 ZNF853 SYTL5 KL BMP6 RRM2 EGR2 PDGFA GALE PDE1C ANLN GLUL CDH6 KCTD15 IL16 ATXN7L2 PDK3 DDIT4L SPC24 RGMA IRAG1 CXCL1 ALDH1L2 SYT7 SAMD3 EPPK1 DOK6 MYL3 SCN9A TMEM92 RRAS2 NCAPH EFCC1 USP2 PRKCH NDC80 ST3GAL5 TPM1 ETHE1 FBLN5 SLC4A4 TRAF3IP2 MFAP5 PCK2 TMEM100 EVI2B SKA3 CLUL1 CITED2 TSPAN2 SOX15 DAAM2 GTSE1 LRRTM2 EGR3 HR BUB1 WNK4 MYB NFIX TGM1 INSC STEAP1B EXO1 AMIGO2 THRB SLC7A11 TXNDC16 ITGB4 GRM4 AMPD3 GADD45B PECAM1 LCNL1 ELN ADGRA3 MYOZ1 MCHR1 CLCA2 SAA1 ZNF185 TNC SULF1 NBPF3 FOXQ1 PLEKHN1 PAQR5 HMCN1 HPSE ASIC3 OCLN SNTG2 CYP3A7 JAG2 TINAGL1 SLCO4A1 NAP1L3 FOXM1 PIK3R6 C2 EXPH5 CYP1B1 DKK2 SLIT3 CPNE2 ZNF711 PTPN22 KCND3 CD68 MROH8 RAMP1 NCKAP5 DMKN FMO1 IQGAP3 WDR86 PLAC8 OLFM4 GPM6B MINDY4 KIAA1755 COL4A3 ABCC9 IRS2 SLC7A8 NREP CA12 PCSK6 KLF2 VIT RDH10 ST8SIA5 WNT5A NRXN3 ADAM33 CASP10 SRD5A2 MAP2K6 RHOBTB3 HNMT INA TNFRSF19 PALM PEAR1 PARD3B MMRN2 KLF5 ALCAM BPI ACYP1 SHCBP1 FANCD2 KREMEN1 SPAG5 NFE2 AURKB LRP8 GRIK2 AJUBA TMEM26 SLC37A2 KDM7A ZMYND15 CPA4 GFAP VSIR ENTPD7 ARG2 WSCD1 TENM3 ADAM12 AKAP12 PLK2 TBC1D2 MYO15B TMEM156 EMX2 COL16A1 CELF6 TRAM2 LMOD1 HSD17B6 TRIM36 CLEC3B ADAMTSL5 NPAS1 THBS1 GLDN ITIH5 SCNN1A PTHLH MPZ PAK6 NRROS IGSF10 PLEKHH2 PCCA MEGF6 LRRC15 DAB1 NFIA CADM1 CDC20 MMP3 ADGRD1 HEPHL1 NETO1 VWA5A PAQR8 NATD1 GDF5 FBP1 PLK5 SULF2 CHST2 C2CD2 ANXA3 CENPH PSG9 HAS2 IRS1 RGS11 ARHGDIB ALPK2 SDC2 UBE2C GLIS2 MLPH SUSD4 SYT1 TAGLN RAB37 CPNE3 SELENOP RNASEH2A PLXNC1 TM4SF1 PRXL2A TMEM91 SAPCD2 ORAI1 OXCT2 MMP27 PAMR1 SOX9 MEX3A SFRP4 FAM78A RNF227 RAB7B OLR1 DAAM1 PREX1 CDH2 NXNL2 FAM110B FAT4 STRIP2 FMN1 PSG3 ADAMTS5 XDH ELK3 SAMD11 ABI3BP GPRIN1 POLQ LAMB4 SMAD6 ROR1 RARRES2 FBN2 PRAG1 ATF4 HES4 FCRLB COL13A1 COL12A1 RAPH1 PREX2 KIAA1958 CMKLR1 SAXO4 GJA5 IQCN ECI1 MKI67 TAFA3 SORBS2 STMN3 ITGBL1 ACTG2 GPRC5B SNCAIP ACP3 KIAA1217 YJEFN3 ARHGAP28 MSLN GPR3 GSTO1 CORO6 ODAD2 CCDC80 B3GALT2 LCE2A E2F7 RACGAP1 LRRC25 CD22 POPDC2 CENPF LAMA2 MGAT3 GRIP2 FSTL1 OTX1 PBK PTPRO KRT34 SLC22A4 SLC20A1 ARHGAP22 PXDC1 ENPP4 EHBP1 G0S2 ZNF469 NEK2 PLAT PLPP4 NXPH4 CRACR2A DBP PMAIP1 FAM111B LASP1NB GAL3ST2 KCNK15 NDP CAMK2B PHLDA2 PNMA2 CASP1 MYOCD LMNTD1 BBOF1 ZFP36 DUSP8 KIAA0040 ROBO4 MEF2C ANKRD6 SYPL2 TMEM158 RNF150 DRC10 LUM SAXO2 SEMA3D FEN1 TRPV2 LAMB3 ZFPM2 VLDLR MN1 MXRA5 NKAIN1 TUBB3 TFAP2C ABCA8 THBS2 FNDC1 NGF C1QTNF5 DNER PLA2G4C TRIB2 SMAGP TMEM51 RASSF2 NES FGF5 CLDN4 VGLL3 GRAMD1C ZSWIM5 CHDH EREG NTNG1 UHRF1 ABCA6 ZNF704 MEDAG DUSP1 AIFM3 TRMT9B MID1 FHOD1 DLL4 MMP10 BAIAP3 STXBP6 BCAT1 ADGRA2 ENPEP USP43 ZBTB16 NTF3 KIFC1 TAFA5 XPOT ISLR LIMS2 ARHGEF39 TNFRSF6B RGS4 PRR16 VDR NEDD9 PTGDS NRIP3 WNT2B MTCL3 CAVIN2 COL10A1 CCNB2 PHGDH CES1 NRGN CPN2 SCARA5 ELOVL6 PNPLA7 IL18R1 KCNH1 CYP2W1 COL11A1 AREG ITGA2 PFKFB3 NOTUM IL31RA TMCC3 SYNPO TPD52L1 SH2B3 SKA1 KIF14 KLF14 ADGRE2 TOX2 MAB21L1 TMT1B RIMS3 FRMD3 SLC2A9 CRYBA1 IFI6 FBXW10 MYO16 FMO4 TCF7 HS3ST3A1 FBN1 DKK1 GFRA1 ESM1 RDH5 ADGRG6 RADX KCNJ2 LRIG3 DHRS13 KCNMB2 MTCL1 LRRC32 PTTG1 ASNS KCNB2 MAP3K5 GPC6 ABTB3 SGSM1 ABCA4 GPRC5A B3GNT7 GALNT16 C1S PITPNM3 NCALD IRAK2 RGS17 WNT16 PTPRE PLP1 TENM2 LTC4S THEMIS2 ANGPT2 NUSAP1 CRISPLD2 SLC7A4 CCDC102B ADORA2A DLC1 GLRB GPR68 PKM FAT3 ADGRB2 ADIRF SLC45A3 SLC38A11 CDCA3 MAPKBP1 HEYL NUPR1 INHBA FILIP1L PTH1R FAM20C PRR11 PODXL CAMK4 CCN5 NAALAD2 FZD1 RUNX1 FCMR IL17RB HLA-DMA DCLK2 FMOD RORA COL17A1 MMP24 GAA FSTL3 MYO7B WNT2 KEL CFAP45 CTH MAP2 CCND1 CENPA HIP1 COL8A2 EHD3 GPD2 NXPH3 OMD SEMA4A KCNJ6 NET1 CCDC188 BANK1 CD200 ADGRB1 ACTA2 CRYBG1 VCAM1 CLMN FER1L6 INSYN2A GAB2 KCNMA1 KLF7 PRSS35 IL37 WDR62 POC1B-GALNT4 NR4A3 HJURP PKIA CRISPLD1 UBALD2 PCDHA12 MEST ATF3 PLPPR3 JDP2 GALNT6 PRRX1 IGF2 MYL9 RAD54L EPHX4 SLCO2A1 SMPDL3A TMSB15A TCAF2 TUB LIMD1 SLC43A3 GPLD1 FAP TOMM34 MYBPH CORIN NAALADL2 F2RL1 PDZD4 TFB1M ADAM28 NTN3 OSCAR KCNB1 ARHGAP8 CDKN1C JCHAIN THBD CAMKMT TRIM55 MAGED4 SPHKAP IL34 FERMT2 BST2 STEAP3 PPP1R13L HIVEP3 DLEC1 GATA6 B4GALT4 DOCK4 CSRP2 CCL26 SPRED3 SNURF SMPD3 PTGIR IL1B INCA1 KLHL13 PLCL1 HROB TMEM117 MAP6 FIBIN PGF RYR3 CACNA1H TAGLN3 PADI1 FMNL2 CACNG4 AK5 CCDC85A CMPK2 CTSH DAPK2 RASSF7 PLAU ZC3H12C S1PR3 CBFA2T3 LYPD5 PSG7 TSPAN14 OSR2 ADAM8 WARS1 SEMA3B SH3BGRL3 RIMBP3 TSPOAP1 KLF4 CDC25C SAMD5 CDCA5 COL1A2 ITGA6 ESCO2 KCNMB4 TDO2 HAPLN3 IFITM10 ERBB3 CLEC1A TMEM178A KRT33B SLC10A6 ARHGAP44 RARRES1 FAM107A ADAMTS1 DUSP7 EVI2A MMP23B FRAS1 CXCL16 CACNG7 CUBN SYBU FBLN2 S100A3 TACR1 ANPEP MYH15 KLHDC7B MKX EPHB6 KIF22 CCN1 SOD2 VEPH1 MLKL SLC16A14 FRY ACVRL1 BRINP1 FAM20A INTU MAP7 CIMAP3 TTC36 PSORS1C1 ANO3 ERCC6L ECM2 TOX MITF CYP27B1 RASGRP2 SPATA13 GDF7 TNFAIP8 COL1A1 HGF RIMBP3B ARHGAP26 AMOTL2 MYO1G HIF3A DGAT2 KCNG1 PCDH12 NUF2 VAV3 NLGN1 C2CD4C KCNA3 PRSS12 MARCKS PKNOX2 PLEKHA6 PTPRN2 SLC40A1 PAWR ADCY7 PTGIS GDPD5 KCTD12 ANKFN1 ESPL1 MLLT11 INSYN1 ETV1 MSX1 LTBP1 NEFM CCN2 STC1 CACNA1G PLAUR KCNK3 RAPGEF4 FNDC11 TTC29 AHNAK2 FZD5 TGFB2 ATP2A3 PDZD2 ITGB8 C1QTNF3 PDE7B XPNPEP2 HMGA1 KIF21B CCDC170 TSPAN15 RAB27A ARHGEF4 ABHD17C GCNT4 IFIT2 LFNG NHSL2 TGM3 ACKR3 GLRX MTHFD2 JUND PODN WWTR1 RGS5 PLCXD3 BACH2 PLCD4 RASGRP3 CFD TMEM130 FZD7 IL24 PLSCR4 TMEM37 CDKN3 TREX2 SYDE2 ANOS1 DEPDC1B SLC7A5 SYNM PROCR BMP1 TMEM176A HSD11B1 JPH2 MYO7A NIPAL4 DRP2 STAC L1TD1 BAALC TNFSF18 KIZ ADAMTS14 PTGS1 ANKRD33 SLC39A8 SPRY4 VSTM2L PDE3A COBLL1 PLA2G3 C1QTNF7 KIF15 RNF152 FCRL2 CEBPG ADRA1D ARHGAP9 SPARC PKP4 ALPP C5AR1 RAB17 PDE1A SAMD12 ID2 ANGPTL4 PSMC3IP CCL11 ETV4 TNXB IL13RA2 CTAGE8 LGI4 RIPOR3 GUCY1A2 PTPRQ PNP ISM1 LIMCH1 CLSTN2 NOX5 ARHGAP6 MYOM1 LYL1 HAUS7 DGKG CRABP1 GPR4 ERVMER34-1 CDON SLITRK5 SLC2A12 CARMIL2 GINS4 GK RNF24 COL26A1 CNIH2 COL15A1 PTK2B DAPK1 MTUS2 KCNQ5 SDCCAG8 TXNDC2 ZDHHC14 HCRTR1 RSPO4 KRT15 IGF2BP3 UGCG CIT SVEP1 SLC4A8 BRCA1 GBP1 FHL1 PODNL1 RHBDL3 B3GALT5 VEGFD LRRC2 FCRLA WEE1 HSPG2 IL1RN MARK1 GREM2 ADRB2 SOCS2 TRPC6 E2F8 PRELP CSGALNACT1 RHBDF2 MAMLD1 DCN SLC14A1 CADM4 PRC1 GABARAPL1 ITGA10 OGN PCSK9 PITPNM2 CLCNKB GHR UNC79 SRGAP3 WFDC1 ATP8B4 AFF2 SERPING1 CLDN6 RALGPS2 DACH1 ALDH1A1 KRT4 OVCH2 DNAH12 SLC1A4 TACSTD2 CFAP20DC TMEM132E POSTN SORCS2 PC SEMA7A GRP KIF18B MCM10 ISG20 ITPRIPL1 FJX1 LAPTM5 REN SPATA9 CALB2 EGR1 JAKMIP3 RASGEF1A MTSS1 SYNPO2 DNAAF19 GUCY1A1 GRIA4 CXCL12 KIF26B PGRMC2 MOV10L1 GPR78 SFRP1 SCUBE3 NPR3 CORO2B H1-0 ACTC1 CEP55 CHRNA1 C6orf132 DLGAP5 TPX2 HSF4 RASGRF2 CIMAP1B WDR54 PITPNC1 LIN7A RASSF8 ANKRD35 MT2A C1R OLFML2B VASN HID1 FHDC1 SERPIND1 TPD52 DUSP2 IL6R CDCA8 GRHL1 DACT1 ATP6V0A4 C1QBP FGF13 ICOSLG VAT1L PCDH7 ADAMTS2 RNF207 MELTF CXCL5 ANK3 COLGALT2 MMP1 RAC2 MAD2L1 SMAD9 MTHFD1L IFI44L WNT7B LRRC8C PRUNE2 CEP170 IL33 OXTR GRID1 TM6SF2 CLSPN MPP4 KAZN LAT CSDC2 CNN1 CREB3L1 CXCL8 ZWINT ADM2 LYPD6 ADRA2A CD34 UBL4B PSAT1 KRT7 TMEM176B AIRE ADAMTS10 PSG6 COL4A1 TMC6 TGFB3 GAL DLK2 TMEM35A STAR TMEM154 ZNF467 EFNA3 SEMA3C CEACAM1 CCBE1 AKR1B1 TMTC1 POU2F2 TRPA1 CXXC5 MEGF10 SLAMF8 SERPINH1 DAZL CHEK1 ABLIM3 CDH4 CDA MILR1 RITA1 PLK1 IL20RB METTL24 NT5E ASPHD2 ASS1 ASPN CFI SCN1A SLC6A15 STC2 SOX6 CREG1 CNIH3 CFAP44 ADM KCNT2 CKAP2L PCLAF FOS DBNDD1 CLIC3 KIAA1549L ARHGAP24 ITIH3 TMEM71 MARCHF10 RGS3 FN1 SELPLG NRG2 TTC9 RIN1 HBEGF COL3A1 EFHD1 MACROD2 SLC24A3 NUDT1 CFAP70 TRIM67 PLEK2 TOP2A BCAM ROR2 NLGN3 SIX2 GRAMD2B STX1A PMP22 FBXL22 TUFT1 PHKA1 GASK1B EME1 SLC3A2 GOLGA8Q RAPGEF2 APOBEC3B NOG RUNDC3B PDE8B KCNJ15 FMNL3 APBA2 MCTP1 NAGS F3 ACOT12 MMP16 FOXE1 TBC1D8 CXCL14 PRAM1 GPR132 HLA-F ADGRL2 LIPG DUSP4 CPZ SQOR DHRS3 CENPK MYEOV UNC13A KIF20A MYO5A LY6K KIF4A CCDC148 COL4A2 TMIE CCNA2 PROSER2 SEMA3E NEGR1 C10orf105 PGM5 A2M FZD8 TMEM200A ADRA1B TLCD2 BICC1 S100A13 FIBCD1 RAP1GAP FZD4 CST4 SCFD2 COL5A1 EIF4EBP3 FSCN2 CITED4 PHLDA1 PRR15 ANKRD33B CCNB1 DRAXIN BOC BLTP3A IL3RA FIGN PLPPR4 POP1 PRR5-ARHGAP8 KRTAP1-5 SBSPON POLA2 LRATD2 EFEMP1 NALCN NAIP CACNA1D PSG4 ART5 PI15 AMH VTN TNFRSF13C SYNDIG1 LMO2 NTM TENT5B CST1 NBL1 NUAK1 SLC6A9 LPXN WDFY2 CCDC81 GDF6 LYPD6B NCAPG KBTBD11 PTGER3 HTR2B PRKG2 SLC38A1 SLC8A1 CD59 CARMIL1 SACS TMEM47 SH3BP5 SGCD KCTD16 DDIT3 TC2N CCDC180 LBH HPCAL1 LONRF2 GABBR2 CFAP157 GABRA5 OFD1 CX3CR1 C17orf107 SPTB C1orf198 BUB1B FGFR3 SCN3B OVCH1 GRIA1 MATN2 FOXO1 CAMK1G FOXC1 EBF4 GLDC CILP2 INHBB WNT9A RFX8 LDLRAD2 IGFBP5 CXCL6 PPP2R2B PYCR1 PIMREG ANKRD24 PXDNL S100A16 S100A2 PSG5 NCEH1 DLGAP1 EFL1 GPR26 CDCP1 HMCN2 BMAL2 FRMD4B SLC16A6 HOXA7 NTSR1 EPDR1 SEMA5A STRC RASGRP1 RIPK4 GAS1 ZNF792 HPDL GPR84 KIF2C WNT11 GCKR RAP1GAP2 MGAT5 TNFRSF21 ITPKA COXFA4L3 RAB27B EPSTI1 ENOX1 TRIM29 TNNT2 PLEKHG4 ALPL EDN1 RELT PRSS3 MGP PRKN TSPAN13 CD82 ALDH3B1 PDE5A DCSTAMP BDNF ZBED3 SDK1 TGFBI CBS APOL1 CFH PCDH10 SSC4D CYP26B1 GABRE TMEM171 IGFBP3 TROAP TPCN1

Column: peerj-09-10671-s002.doc-0-Gene
Caption: Green PCR Kit (Takara, Dalian, China). The primers for target genes are listed in **File S2**  Sequences of primers for real-time PCR  Click here for additional data file
Genes (7): TGFBI COL3A1 PDGFA LOX ITGA10 GAPDH COL4A1

Column: peerj-09-10671-s007.xlsx-Table_S3-Unnamed_1
Caption: by the coefficients, which represented the associations of mRNA and LncRNA in the networks (**File S7**)  Significant Lnc-mRNA pairs  Click here for additional data file
Genes (1395): GRHL1 PGF IRAK2 SH2B3 TPD52 TMSB4Y ANKRD24 RHOBTB3 ASB9 RAC2 GABARAPL1 ALPK2 PLEKHN1 MYO7B AIM2 PFKFB3 OVCH1 GAA SFRP4 TUBB3 MEST FZD8 COL5A1 IFIT2 CDH2 FOXQ1 SCN3B ALDH3B1 SLC6A15 CSGALNACT1 CA12 MYO15B NXPH4 THBD ASPHD2 FER1L6 VSIR GDF5 NHSL2 STAC NDC80 TNFRSF21 RASSF2 DCLK2 CD68 CCN1 SERPINB7 DAAM1 GAL3ST2 MMP3 PDE8B EPHX4 UBL4B KIF21B PSMC3IP ABHD17C HES4 SLC38A1 DAAM2 SHCBP1 IRAG1 DHRS3 VEGFD ITIH4 PLK1 IL13RA2 SYNDIG1 LMCD1 RGS11 COL17A1 ZDHHC14 KEL COL26A1 EDN1 CXCL5 CREB3L1 NEDD9 HPSE MAP7 FCMR SLITRK5 VWA5A PLAU CCDC102B EBF4 CORIN DCSTAMP EIF4EBP3 FILIP1L PDGFD HPCAL1 IGFBP3 MARK1 IL18R1 RNF207 ATF3 VGLL3 PNPLA7 ARRDC4 ARHGDIB RITA1 SLC14A1 CDCP1 CARMIL2 B4GALT4 PPP1R13L TACSTD2 UBE2C ADGRD1 BUB1 FAP PGRMC2 TPM1 MTUS2 SPATA13 HEPHL1 ANGPT2 DEPDC1 NRXN3 RARRES1 PSG3 SOX6 TACR1 WNT2B SLC10A6 ADGRB2 IL3RA IL34 ASPN ADGRB1 B3GALT2 IGF2BP3 WSCD1 DRP2 FRMD3 POC1A S1PR3 JAKMIP3 CPN2 CTSH PTPRO IL1R1 CDCA5 GPR132 F3 TNFAIP8 CADM1 ICOSLG FAM20C GLUL PDE7B PDE3A STAR NFIX MEF2C CDCA3 HNMT FNDC1 ODAD2 PBK CFAP70 ADGRL2 LY6K PREX1 CYP27B1 ACTC1 LAMA2 ACOT12 ADAMTS1 RDH10 BMP6 CDA TMEM130 KIF18B PXDNL PC SLC4A8 ANKRD33 MYB ALCAM COL12A1 PDE1A LAPTM5 CPNE3 LAT WARS1 TMC6 PGM5 DNAH12 NUDT1 FGF13 HLA-DMA PODXL FOXE1 MYOC UHRF1 GLDN RNASET2 BPI OSCAR RACGAP1 CSF3 SAMD3 MEX3A CRACR2A KCNJ2 SMTN RAB7B PLEKHG4 CNN1 KRT7 ZMYND15 C17orf107 NFIA TENT5B MEGF10 GXYLT2 KCND3 KLF7 COLEC10 GPD2 NREP INHBE SOX15 SYT7 FOSB AMPD3 CCDC81 CDCA8 GPRC5B MMRN2 TMEM117 KIF26B ADM2 NXPH3 GRP IRS2 DAPK2 CD22 TRIM67 HCRTR1 RPS6KA2 GLIS2 RHOBTB1 CD59 FAM111B HROB SPRY4 FAT4 FSTL1 PLEKHH2 VIT GPR26 EPDR1 MT2A ABCA6 DACT1 TMEM71 MMP23B MYH15 BAALC RAPH1 TNC KCNMB2 ARHGAP6 VASN FRAS1 IQGAP3 ESCO2 KIAA1958 GLRB ENPEP CHDH VAV3 RAB17 GDF6 NUAK1 KLHL13 LAMB4 ROBO4 GADD45B TMIE CNIH3 FAT3 TOX MOV10L1 ANKFN1 TMCC3 REN PCDH12 PITPNM3 COL8A2 DLGAP5 CCN2 PDZD2 RORA HLA-F USP2 PECAM1 UGCG PSG2 LGI4 AIFM3 KRT4 RAPGEF2 PKP4 RIMBP3 TMTC1 LMNTD1 RGS5 WWTR1 SYNM KIF2C NTN3 IFITM10 TMEM51 ANOS1 AIRE ADM CADM4 NATD1 CREG1 ACKR3 RNASEH2A CENPX ITPKA GALNT6 FZD7 C1R PDE5A AK5 IFI6 SLC7A11 RNF41 C1QTNF3 PTH1R PREX2 FAM110B PLEKHA6 PTK2B CEP55 MAP6 SYT1 ADIRF MYEOV PTGIS IRS1 LMOD1 PKNOX2 MITF ABTB3 ITGB8 ARHGAP44 KIF20A CCNB2 ATXN7L2 PRXL2A EGR1 BBOF1 AFF2 GCKR UNC79 CDKN3 SVEP1 FBLN2 ABCA4 ORAI1 SLCO4A1 RRAS2 HR ANPEP MEDAG CLDN4 LAMB3 RIPK4 IQCN NAP1L3 NKAIN1 SRD5A2 NDP TMEM26 ZNF792 KCNK15 PCDHA12 TGFBI SEMA5A COL1A2 TSPAN13 KCNA3 SELPLG IL37 PAK6 CXCL12 MFAP4 KCNMB4 FANCD2 TBC1D8 STX1A SPRED3 METTL24 ABI3BP CLUL1 PRAM1 GUCY1A1 MTCL3 PRSS12 CFAP20DC ELOVL6 SULF1 ADCY7 DMKN EHBP1 BCAM SORCS2 XKRX CAMK4 FBXW10 PSG5 PDGFA MAP2 PTGER3 GALNT16 TNFRSF6B CSRP2 MEGF6 INHBA TLCD2 BRINP1 PRR16 UNC13A CASP10 SIX2 FMN1 NOX5 RASSF8 PAWR GAL MLKL SKA3 MAMLD1 TCAF2 POLQ PTPRE CEP170 ID2 HMCN2 RRM2 CCBE1 CTH RYR3 PKM FEN1 EMX2 ERCC6L SPHKAP MELTF ZNF711 TFAP2C ITPRIPL1 SLC24A3 BST2 ETV1 CLSTN2 INTU NT5E C2CD2 TRPA1 RNF157 PIM1 COL15A1 AURKB S100A2 CFAP45 RNF152 PSG1 HSD11B1 PLAUR IGFN1 SERPINH1 TNNT2 LTBP1 NCKAP5 CACNG4 GRIA4 CHEK1 EFL1 TRIM55 GPLD1 CHST11 NEK2 PMP22 CEBPG KIAA1549L TTC36 GATA6 KCTD12 KREMEN1 CCDC80 SLC8A1 ATP8B4 KCNJ6 SH3BP5 CDKN1C KIF4A AKAP12 MYO5A MTHFD2 IL24 TNXB LYPD6 THRB IGFBP5 TTC29 NEGR1 OLFM4 SCUBE3 TNFRSF13C TGFB2 LIMD1 ARHGEF4 ISM1 DLC1 COL16A1 TMEM156 ISLR MAD2L1 POC1B-GALNT4 MCM10 ADRA1D PAMR1 POSTN PAQR5 PLSCR4 NPAS1 CXCL14 BMP1 CMPK2 FMNL2 PRELP MUC1 IL1B ADAMTS2 ALPL WNT2 FIGN SPTB SYDE2 MSX1 PEAR1 MYO16 SERPIND1 PLAT MCHR1 PCSK6 CRISPLD2 CAMK2B TICRR PIMREG TC2N SCFD2 FBN1 DAZL GAP43 ARHGAP8 CCL11 DLK2 TRPC6 ARHGAP24 OGN TMEM52B PTHLH RAMP1 MAGED4 TUB PSG9 ESM1 LRRC15 NTF3 HJURP DEPDC1B BIRC5 ADAM8 NTN4 TPCN1 GABRA5 SEMA3D PSG7 MKX C6orf132 TMEM91 SLC2A9 ST3GAL5 ENTPD7 NAALADL2 KRTAP1-5 ATP2A3 F2RL1 DKK2 SORBS2 CAVIN2 ENPP4 TCF7 ANO3 CD82 COXFA4L3 POPDC2 PCCA TRPV2 NETO1 PCSK9 XPOT FBP1 ASF1B KAZN RNF180 HTR2B DRC10 ACVRL1 LCNL1 TENM2 CDH4 RNF150 ADAM33 APBA2 GDPD5 DLEC1 HSPG2 RASGRP2 NTM HGF DACH1 SLC2A12 WDR54 SEMA3B ZBED3 WEE1 SKA1 MGAT3 GPR78 PRR15 COBLL1 USP43 CCN5 STEAP1B SERPING1 FZD1 C5AR1 ABLIM3 DUSP2 NES SLC7A4 KIAA0040 ZNF467 POU2F2 ABCC9 SFRP1 SYBU GPC6 PTGDS TMEM35A CIMAP3 FCRL2 RUNDC3B COL13A1 ITIH3 MID1 MTCL1 DIO2 ARG2 KIF22 CXCL6 CLCA2 CPZ NCAPG PTGS1 SDCCAG8 PPP2R2B GAB2 RAB27A KIFC1 CAMK1G DBNDD1 PCK2 TNFSF18 CXCL1 CCNB1 RASGRP1 SPARC OLR1 ACTG2 GSTO1 C1QBP SLC16A6 SRGAP3 ITGBL1 SULF2 FMO4 GLRX AMIGO2 DGAT2 VEPH1 MMP24 UBALD2 PRKCH TSPAN1 COL10A1 TINAGL1 DRAXIN C2CD4C PTPRN2 MINDY4 PTTG1 HMGA1 CNIH2 TNFRSF19 FMOD ANGPTL1 TGM3 CXCL8 ELK3 SLC38A11 GFAP TMEM200A NRG2 CRYBG1 PHLDA1 RASGRF2 MFAP5 FSTL3 CORO6 DTL TRIM36 CBS SUSD4 FOXO1 HSF4 LRRC8C PSORS1C1 NTNG1 MLLT11 ITGA10 AHNAK2 LASP1NB GPR3 S100A16 TOP2A LRIG3 CENPF TSPAN15 RHBDF2 IL17RB EHD3 SDK1 STXBP6 NCAPH SCN1A EXPH5 PRC1 MSLN SOCS2 COL11A1 NCALD CORO2B DNAAF19 DUSP4 GINS2 FOXM1 ZNF853 IFI44L RGS3 MAP2K6 FOLR1 DCN PLK2 KCNJ8 TDO2 SMAD6 HBEGF ANK3 TMEM100 KRT15 CTSF SNCAIP PTGIR EPPK1 SLC40A1 HMGA2 TENM3 MGAT5 HID1 STC1 RNF227 NUSAP1 IGF2 HS3ST3A1 CENPA FHOD1 CST4 MYOCD SYNPO2 TMT1B SLC3A2 LRRC25 TXNDC16 ITGB4 CD34 EPHB6 CCND1 KLF5 TAFA5 PNP EVI2B PTPRQ C1QTNF5 LIMS2 FCRLA CARMIL1 RIMBP3B TRIB2 SAMD12 NAIP SGCD TRIB3 LONRF2 SPAG5 HMCN1 SLC1A4 ARHGAP26 FAM78A OMD RIPOR3 COXFA4L2 CFD PODN KCNQ5 MGP KLF2 HIP1 ETHE1 PTPN22 ZNF704 NIPAL4 RGS17 CLSPN SHC4 ELN DDIT4L LRRC32 CADPS STMN3 ADAMTS14 ADORA2A KCNT2 ADAMTSL5 IGSF10 PRUNE2 EGR3 PRSS35 EREG KIZ ABCA8 S100A13 EGR2 GPRIN1 CITED2 MILR1 MYL3 NRCAM MYOZ1 EPSTI1 IL20RB HAPLN3 TM6SF2 FZD5 DAPK1 GALE RAPGEF4 KLHDC7B KDM7A CYP26B1 JDP2 VCAM1 GPR4 SLC6A9 CPA4 TMEM47 S100A3 SGSM1 TFB1M SPMAP2 TREX2 NEFM CYP2W1 PALM PLCD4 FAM20A BAIAP3 MKI67 ASS1 CDC25C MTHFD1L SMAGP AARD ADGRA3 AJUBA LYPD5 FMNL3 CST1 HIVEP3 CELF6 FMO1 SOX9 CIT FIBCD1 GTSE1 KCTD16 LYL1 TBC1D2 ETV4 GREM2 TMEM171 PAQR8 TM4SF1 NRROS BLTP3A ARHGEF39 EFCC1 BST1 STEAP3 KCNG1 CLEC1A PIK3R6 TOMM34 RAP1GAP2 RNF24 COL4A1 BOC FBLN5 ITGA2 GINS4 SEMA7A CLDN6 VDR SLC43A3 TAGLN PCLAF MLPH ADAMTS5 TMEM92 INHBB PLXNC1 POP1 SMPDL3A WNT7B TUFT1 TSPAN14 CHST2 ABCC6 CD200 CCDC170 MYBPH LTC4S SEMA3C OSR2 COL4A2 LRRC2 KRT34 KIF14 CYP1B1 CTSS LFNG ADAM28 FOXC1 PLEK2 TMEM178A SAA1 GAS1 TMEM176A RAB37 ROR1 CALB2 NGF ARHGAP22 FERMT3 YJEFN3 EME1 OTX1 AKR1B1 TROAP ZFP36 C1orf198 OLFML2B ST6GALNAC2 OVCH2 NUF2 TAGLN3 ERVMER34-1 HIVEP1 TMEM132E TMEM154 NRGN ADRB2 RADX PLA2G4C SLC37A2 WNT11 PXDC1 A2M ORC1 SEMA3E ANKRD6 PRAG1 CPNE2 ADGRE2 MYL9 ALDH1L2 BACH2 CRISPLD1 RGMA C1S PRRX1 CEACAM1 FIBIN NPR3 MYO1G SH3TC2 SH3BGRL3 KLF4 HPDL CCL26 GPR84 SAMD5 AMOTL2 CCDC180 WNK4 SLC20A1 PROSER2 HAS2 ADAM12 CIMAP1B FGF14 MROH8 COL1A1 LDLRAD2 SAPCD2 FERMT2 APOBEC3B CHRM2 ACYP1 LUM NFE2 PDK3 STRIP2 PARD3B XDH MN1 TMEM37 EFHD1 LCE2A FHL1 GRAMD2B GRM4 AREG COLGALT2 ZSWIM5 GABRE TMEM158 PDE1C VTN KIF15 NAGS SPINT2 PLA2G3 MAB21L1 KCNB1 ADGRG6 PRR11 JUND MAPKBP1 BANK1 VLDLR TXNDC2 PITPNM2 NRIP3 PADI1 SPC24 SLCO2A1 ITGA6 RAB27B GUCY1A2 PYCR1 KRT33B PRSS3 ANLN CDH6 PLK5 MAP3K5 FRMD4B IL31RA CACNG7 ANGPT1 TGFB3 NXNL2 PRKG2 CENPH WDFY2 LYPD1 GPR68 DNER WDR62 FSCN2 LPXN LYPD6B SEMA4A GPRC5A NTSR1 OXCT2 THBS2 JCHAIN ADRA2A SBSPON IL1RN WNT16 GK GABBR2 TRIP13 SLC4A4 FERMT1 SDC2 SLC45A3 POLE2 CFAP157 CCDC148 LIMCH1 RGS4 CFH IL16 MATN2 CXCL16 GRID1 CDON SAMD11 KIAA1217 CES1 LRRTM2 ACTA2 RALGPS2 SQOR NALCN HMMR CASP1 SMAD9 DBP RARRES2 INSYN1 WNT9A PSG4 CCNA2 TMTC2 FZD4 GHR NOG ALDH1A1 PHKA1 TMSB15A FGF5 OXTR CITED4 DOK6 MMP10 TTC9 KCNH1 FRY FN1 MYOM1 CLIC3 SLAMF8 FNDC11 FCRLB ANXA3 RELT SYTL5 ABHD2 SELENOP PHLDA2 KLF14 KIAA1755 CRYBA1 SPATA9 ST8SIA5 NUPR1 PODNL1 CXXC5 PMAIP1 TENM4 HSD17B6 PRICKLE1 LPAR3 B3GNT7 KCNMA1 GBP1 TMEM176B LRP8 DDIT3 TOX2 TRAF3IP2 EVI2A MPP4 C1QTNF7 TPX2 PROCR CACNA1H CCDC85A PLCXD3 NETO2 CLEC3B KCNJ15 NLGN1 CENPK FOS RGCC RUNX1 ROR2 NCEH1 PLCE1 CMKLR1 ADAMTS10 CSDC2 FBN2 H1-0 FGFR3 FAM171A2 SLC39A8 COL4A3 TRIM29 ASNS L1TD1 STRC KL VAT1L PSAT1 PCDH7 MARCKS GJA5 C3AR1 NBPF3 WDR86 RSPO4 OCLN LIPG PITPNC1 ZC3H12C PI15 COL3A1 RASSF7 THBS1 GCNT4 LOX CDC20 JAG2 MTSS1 TAFA3 BAMBI DHRS13 PCDH10 GDF7 GASK1B DAB1 BICC1 E2F7 IL33 CILP2 GFRA1 FJX1 ART5 B3GALT5 LMO2 KCTD15 NLGN3 NOTUM OFD1 NBL1 STC2 DLL1 INSC ANKRD33B JPH2 SERTAD4 BRCA1 DUSP1 MXRA5 ASIC3 ANKRD35 SNURF PSG6 BDH1 ADRA1B ZWINT DOCK4 BMAL2 LETM2 SCN9A SLC22A4 GPM6B HOXA7 MMP16 CAMKMT KBTBD11 ITIH5 GRIA1 CFI TPD52L1 CFAP44 ECI1 PDZD4 WFDC1 RFX8 ZBTB16 PLAC8 INCA1 DKK1 IL4R SLC7A5 PKIA HEYL RDH5 DUSP8 MMP27 LBH ZNF185 INA APOL1 NAALAD2 MMP1 ARHGAP28 CBFA2T3 SCARA5 ENOX1 TSPAN2 SYNPO TRMT9B PLPP4 ATF4 RIN1 SYPL2 ACP3 HAUS7 ZNF469 DLL4 FHDC1 ANGPTL4 BDNF TGM1 EFEMP1 RAP1GAP CRABP1 LRATD2 EXO1 BUB1B ADGRA2 ISG20 LIN7A DUSP7 SLC1A7 THEMIS2 ECM2 NR4A3 SLIT3 PRR5-ARHGAP8 PLPPR3 CHRNA1 PHGDH PLPPR4 MPZ CKAP2L KCNB2 POLA2 SACS GRIK2 ESPL1 CLCNKB TRAM2 TJP2 ARHGAP9 BCAT1 PNMA2 CDC45 G0S2 E2F8 C10orf105 VIM SLC7A8 WNT5A NET1 FAM107A
